Paper: PMC11481526
Gene lists read by software from the paper's tables and supplementary files (Rummagene). Names were converted to human gene symbols, whatever the organism studied; row order is not kept.

Column: mbio.00872-24.nxml-TABLE_1-Name
Genes (7): ABCE1 DPH2 POLD1 POLE POLR1C POLR1D PRIM2
